Paper: PMC11208452
Gene lists read by software from the paper's tables and supplementary files (Rummagene). Names were converted to human gene symbols, whatever the organism studied; row order is not kept.

Column: fimmu-15-1426682.nxml-Table_1-Gene
Genes (7): CRY1, IL10, STAT3, CD274, PER2, BMAL2, TREM1
